Paper: PMC4720238
Gene lists read by software from the paper's tables and supplementary files (Rummagene). Names were converted to human gene symbols, whatever the organism studied; row order is not kept.

Column: kvir-06-07-1081731.nxml--Gene_symbol
Caption: junctional apparatus of epithelial cells were selected for the analyses performed in this study (**Table 1**)  The 62 genes included in the microfluidic card mRNA expression arrayOCLNF11RJAM2JAM3MARVELD2CLDN1CLDN2CLDN3CLDN4CLDN5CLDN6CLDN7CLDN8CLDN9CLDN10CLDN11CLDN12CLDN14CLDN15CLDN16CLDN17CLDN18CLDN19CLDN20CLDN23CLDND1TMEM114C1orf91ASAMGJA1GJB1GJB2GJB6GJC3CDH1PVRL1PVRL2PVRL3DSG1DSG2DSG3DSG4DSC1DSC2DSC3MPDZTJP1TJP2TJP3CGNCGNL1MAGI1MAGI3INADLMARVELD3JUPDSPPKP1PKP2PKP3PKP4CTNNB1
Genes (62): CDH1, CGN, CGNL1, CLDN1, CLDN10, CLDN11, CLDN12, CLDN14, CLDN15, CLDN16, CLDN17, CLDN18, CLDN19, CLDN2, CLDN20, CLDN23, CLDN3, CLDN4, CLDN5, CLDN6, CLDN7, CLDN8, CLDN9, CLDND1, CLMP, CTNNB1, DSC1, DSC2, DSC3, DSG1, DSG2, DSG3, DSG4, DSP, F11R, GJA1, GJB1, GJB2, GJB6, GJC3, JAM2, JAM3, JUP, MAGI1, MAGI3, MARVELD2, MARVELD3, MPDZ, NECTIN1, NECTIN2, NECTIN3, OCLN, PATJ, PKP1, PKP2, PKP3, PKP4, TJP1, TJP2, TJP3, TMEM114, TMEM234
